Paper: PMC3974860
Source: Rummagene, which extracts columns of genes from supplementary tables. Genes are given as human symbols even where the study used another organism, and not in the table's order.

Column: pone.0093972.s008.xlsx-All_transcribed_pseudogenes-Parent_gene_Ensembl_ID
Caption: JS scores for the pseudogenes of maximal FPKM>1, which we considered as “transcribed pseudogenes” (**Table S1**)  List of transcribed pseudogenes and their associated features and groups. (XLSX)  Click here for additional data file
Genes (1422): DENR, NDUFAF2, CCT4, LGMN, NBPF6, AZGP1, BOLA3, OR2A2, HSD17B4, SDCBP, OOEP, NIFK, WBP1, LYPLA1, RPS25, ZDHHC8, SIRPB1, OR52H1, CCND2, MT1M, MAD1L1, ZNF736, MYL6B, ISG20L2, HIKESHI, NAP1L5, ARL5A, IGLL1, FBXO25, TSEN15, POLH, KRT19, P2RY2, ESAM, TFAM, PCDH8, SAV1, OR6C3, SSBP3, EBAG9, AKR1D1, FBRSL1, TAS2R19, ATP5PD, ZKSCAN1, FAM133B, PSMC1, NOC2L, MYO5A, HADHA, LSP1, RAD1, ZNF587, DHX9, FAU, CEP57, UNC93B1, ANKRD30B, TMEM69, DYNLT1, PFN1, PSMA1, IPO7, DNAJB12, TBC1D26, NUP35, ANXA2, ZNF101, RPL19, SOD1, IFT122, ZNF532, CHCHD2, CIBAR1, HORMAD1, GGCT, FH, ITGAE, PGK1, RBAK, SP3, RPS4Y1, TIMM8A, OR7D4, PHF10, PLA2G12A, SLC25A51, SREK1IP1, COX11, BET1, RPL12, CCDC59, DNPH1, YAP1, NCAPG, SUDS3, SRSF3, HOMER2, NMD3, DTWD1, MORF4L1, HIGD1A, B3GNT5, SUPT4H1, SLC25A15, RPL23, SON, GOLGA8A, RPL26L1, ESRRA, SDHA, CEP170, DUT, ACTG1, MT2A, LYPLA2, CCNL2, FOXI1, CES1, FAM185A, OSBPL9, PYROXD1, KRT17, DDX24, ZNF717, RPA3, SPA17, PTP4A1, ARL14EP, VIM, TRMT2B, PRPS2, DPP3, SSBP1, SVIL, WDR12, MRPL53, SMN1, B3GAT1, CFL1, MKRN2, POLR2C, SELENOK, METTL5, SNRPG, PTGER4, ERP29, KLHL12, UBE2N, APOBEC3A, AQP7, RPS3, SEC63, OR52N2, PKM, GPAT2, PTMA, ZNF138, NUS1, SZRD1, CAB39, ATP5MC2, PSMD8, DCUN1D2, UGT2B4, NOB1, SPC25, YBX1, RBMS1, RPL4, PSMB1, TUBB8B, ZDHHC4, CIAO2A, MAPK6, RPH3A, PARG, CPSF1, RALGDS, RPL36, HSPB1, OR7E24, EWSR1, TPD52L2, IDH3G, FDX1, EIF2A, ZNF598, FPR1, POLD2, SSX7, IGLON5, NIP7, ZNF181, SEC13, MAGT1, DOCK9, GTF2F2, DCAF13, ELF2, PERP, ZBTB12, GCNT1, OAZ1, RAC1, PSME2, GOLGA6L2, CYP2F1, ANKRD33B, ACKR4, TAGLN2, PKD1, PSMA3, NDUFB4, COTL1, PRAMEF17, TPTE2, MIA2, NCR1, COX10, PEF1, ZKSCAN8, RNF13, IFNA7, ZNF682, DNAJC9, AMD1, CDK11A, WBP2, DNAJC19, MRPL39, AKR7A2, POU5F1B, ALDH7A1, PRELID1, H3C14, KLF2, PRICKLE1, CYCS, SCOC, PTPN11, GON4L, AIDA, PGM5, CCT8, GOLGA5, METTL21A, IMPDH1, NDUFB1, KCTD5, ZNF112, RPL7L1, RP9, TEDDM1, ADAM20, MRPS31, ITSN1, PLEKHA1, MCF2L2, ENC1, EEF1G, RHEB, SEPTIN14, ACR, RPL7, MTFR2, PRELID3B, USP17L2, ABRAXAS1, HTR5A, OR7D2, DCUN1D3, UBE2V1, ZNF106, ACTR1A, DDX10, TPM4, EMP2, BCAS2, MSTO1, RPS12, CNTNAP3, BMPR1B, OR2B2, RPS7, NUP58, OR52B4, ABCA3, RWDD4, TIMM9, RPL10, DDX25, ZNF420, COX5B, DPY19L1, ATP5F1C, CCT5, TREML4, HMGN1, TXN2, TRIM43, ZNF34, PHF5A, TPM3, HNRNPA2B1, ERVFRD-1, NGRN, SHLD1, SMPD4, TRPC6, SRSF6, NACA, TMA16, SOCS2, RDX, UBA52, GAPDH, KCTD9, SLC2A14, LRRFIP1, PABPN1, MUC20, MOB4, OR52B2, LDHD, SMC3, RPS3A, TREML2, HNRNPA1, PGGT1B, YWHAZ, CDY1, ESF1, MKRN1, ZFAND1, RBX1, KARS1, AHCY, UGT2A3, CYP51A1, BTBD6, ELOB, CDRT15L2, RSL24D1, AIMP2, LARP1B, NUDT5, IMPACT, RBPMS, MRPS6, GLUL, FAM91A1, SRSF2, CTNNA1, MFF, HINT2, RPLP1, PRPS1, TACC3, ATP1B1, POGLUT2, WEE1, POM121, OR51E2, CD8B, KRT7, SHANK3, SULT1C4, SMS, ENY2, HTR7, RPL26, MSL3, HDAC2, UBE2C, RAD17, RABGGTB, KRT16, CLIC4, DDX50, ARPP19, GOLM2, OR51I2, LDHA, RPL38, FOXH1, KLHL5, RNF181, HNRNPCL1, RPL27A, CEACAM6, RPL30, RGS17, OR5AK2, HNRNPH1, C1QBP, IGSF3, ATP5MF, MORF4L2, SNW1, GBP1, OR10J5, RPSA, OR2T33, RBM22, EIF2S2, CHEK2, MTCH1, MR1, PSMA2, PSMD14, CRP, UBE2F, RPS24, LRP8, CHCHD4, RPLP0, KATNBL1, DCUN1D1, S100A11, DNAJC8, DUSP8, PPP1R14A, LOXHD1, OXCT2, VTI1B, ZBTB45, EIF3E, AGAP1, COX7B, ATP6V0C, NSD2, EXOSC3, RPS21, NBEA, FYTTD1, APCS, ASL, COX6C, RPA2, TRPC7, GZMA, DFFB, TUBA1A, E2F6, FASTKD3, MRPS17, E2F3, UBE2G1, PPFIBP1, FBXW4, SPTLC1, LILRA6, NOP56, FTO, NT5DC1, IFIT1, RPL39, OR7A10, TATDN1, WASF1, NANOG, SLC40A1, PRDX6, TREH, ACTB, PA2G4, STMN1, SEC14L1, LRRC37A3, EEF1D, SLC25A5, DUSP5, PIP5K1A, EMB, MEST, RPL31, CA14, MYL9, NUP50, TOMM20, CIC, SUMO3, FARSB, PRDX2, TAS2R43, RNGTT, TAF10, SUB1, KLF7, C1GALT1C1, ATP5MC1, DNAJB7, SPATA31D1, DNAJB1, YES1, C12orf71, NDUFAF4, SMURF2, RFK, NAA40, ZNF317, PMS2, ELL2, RHOG, TULP3, C1D, SNRPB2, MAP1LC3B, VPS25, MARCKSL1, SLBP, SSR3, G3BP1, NSA2, HMGB3, LILRB1, ZNF737, LARP1, ATP5PB, HSP90AB1, KRR1, MCTS1, TCAF1, IQSEC3, ZNF273, ASH2L, GALNT11, RPL10A, CXADR, RPL18, H2AZ1, EEF1A2, SLC25A14, XAGE5, RPS23, UBE2V2, PLEKHA8, NREP, SUMO1, H3-3A, ABHD17A, FBXW11, TNFRSF13B, TMX2, RNF7, RNF138, RBM3, FAM133A, RACK1, CCDC25, RPL35, EXOSC8, TUBB, RPE, SAP18, NAIP, VPS26A, RCC2, OFD1, GGT1, TMC6, GLYR1, GNAQ, GEMIN7, NYAP1, DYNLT3, RSL1D1, WDR5B, RPS19, CROCC, RPL36AL, EEF1A1, PPP1R11, CLTA, H4C8, MFAP1, MYL6, TRIM51, MST1, P2RX6, IFITM3, CLC, ZNF260, GJA1, NONO, ALG1, MND1, HNRNPH2, KCTD1, GSTA3, SPATA20, ARPC3, PZP, SLIRP, CDK2AP2, RNF6, PDCL3, NEK2, SMIM14, ERH, MRPS24, SIRPA, PDLIM1, RPL14, NFYC, RPL36A, ARL2BP, NUDC, POTEI, MCFD2, XPOT, CYP4F3, KLF4, SCD, ENPP7, ATF4, EIF3K, MTIF3, DAP3, ZNF33A, OTUD4, INPP5F, HMGN3, PRR20B, DCLRE1C, ZNRF2, CLIC1, RPS2, PRDX1, CLEC1A, RASA4, GOT2, DLST, LRRC57, DNAJA1, OR2AT4, GPR160, MATR3, PRKAR2A, OSTC, CCDC150, RPS9, NBPF20, LSM2, UBTF, NSRP1, NUDT9, TRIM60, DPPA4, SH3GL1, YWHAB, RPS14, GLYATL1, OTOP1, PPM1A, CDK7, RNASET2, FUCA1, CAP1, RAB5A, ZNF141, GABARAP, SERBP1, RBM4, ASS1, CFAP144, BCR, CYP2D6, SRSF10, ILRUN, AMZ2, SLC35E3, RPS27A, SNX18, RPS27, TOB2, BZW1, UTP6, GPHRA, RAD52, SDHD, MED13, MBL2, NR1H4, FABP5, ETF1, ADI1, CATSPER2, LAMTOR3, PAFAH1B1, FCF1, FCN2, MANBAL, TC2N, ZPR1, SMARCE1, TOMM6, NABP2, ADAM21, PSMC5, PABPC1, PAGE4, INTS6, EIF4B, PRPF3, PPP1R26, DRD5, CLDN6, PCED1B, GSTM3, RABGEF1, SLC71A1, VWF, FAM120A, RPS18, YY1, NAT8, ANAPC1, ORMDL1, FTL, THAP5, RAMAC, VN1R4, TUBB2B, RRM2, AHCTF1, DRICH1, COQ10B, HSD17B12, RPL23A, ZNF479, ELOC, NADK2, CASP4, YBX3, OR56B4, ODC1, JMJD4, EIF3L, CLASP2, SF3A3, PDLIM7, RPS4X, TTC4, UPK3B, RAB3IL1, PSAT1, FUNDC2, AMMECR1, GRAMD4, MAF1, USP6, ADGRF5, RAN, FAM9C, RBIS, RCC1, PGAM5, NPAP1, SPOP, UQCRB, MEIS3, TOMM40, ATG12, TLK2, NAP1L1, SLC6A6, HNRNPA3, SOCS5, TUBA4A, RPS20, RPS28, FTH1, TCEA1, LAGE3, MTHFD2, ZBTB10, COX7A2L, PYURF, ZNF777, PVRIG, FAM32A, LRRC37A2, PARL, ZNF845, ARHGEF5, CDCA4, CTSB, OR10Q1, POTEJ, AK6, RPL13, BANF1, BNIP3, CALU, TMX1, MLX, TRIM64B, IFNW1, CHCHD10, TAF4B, TIMCC, DBF4, PSMD7, NTAN1, PSMC2, AK3, ABCC6, PARK7, CTSL, OR1D2, SHLD2, ZNF816, TSLIG1, KRT18, MYLK, TARDBP, GCSH, EZHIP, OR52K1, GBA2, OCIAD2, UBA2, SPATA31F1, SNRPC, EEF2KMT, MPPE1, FAR2, FGD5, RPL18A, SLC6A8, VHL, TUBB1, AK2, RAB18, BTBD10, RPS15, DEPDC1, CHORDC1, ABCA10, PPP1R2, ENSA, UPF3A, USP8, MRS2, ANAPC10, EIF3J, FHL1, OR5H2, CBX3, PIN4, HNRNPC, RPL9, SRSF9, ZNF35, DEFB130A, CEP57L1, ZNF14, PIGC, HSPD1, NANP, PPP2R5C, NUDT19, RPS5, TMEM128, FANCD2, TOP1, SNU13, DDX11, MLLT10, MRPS18A, ACTN4, POLR1F, C18orf21, LDHB, FXYD6, PCSK7, HNRNPDL, PEX5, SAR1B, SEPHS1, HSD3B1, ADORA2B, PSMC6, PTCHD3, SNAI1, ZNF679, ACCSL, NUP155, BTF3, ANKRD18B, PES1, HMGB1, PRKAR2B, GXYLT1, PAICS, UBE2S, ISYNA1, TCP1, RIDA, MPHOSPH8, ZNF680, TUBG1, CASR, DPY19L2, NDUFB3, PPP6R3, NRXN3, INTS4, ZSCAN12, RPL37A, LRRC8B, PRDX3, TTC39B, PABPC4, HSD17B7, IK, USP7, TSSK1B, ATP6AP2, SSR1, EIF1, PPP2R2D, PHB1, CBX5, MAP2K1, FRG1, OR5W2, CD2BP2, ARF1, RPS29, RNF2, MTRF1L, SKP1, BCL2L12, PPIL4, RCN1, MTAP, NUCLEOLIN, UNC93A, HSPA6, EVA1C, NUTM2D, UQCRFS1, LDHAL6B, MMP23B, KRT81, MRPS25, RPS11, ST6GALNAC4, PBX2, RFC2, NSFL1C, SLC25A1, RNFT1, C4orf46, USP32, COXFA4, CIRSR, MRPL21, DPRX, TPMT, PLEC, RAB22A, SET, CNN2, GIMAP5, CDC42, WDR45, ZNF706, DNAJB6, COX6B1, PRMT5, GPS2, LMLN, RPL17-C18orf32, FASTKD1, CLK2, CALM2, ASCL3, TAF9B, EIF4E, VN1R1, CMC1, PCDHGB2, LCN1, TGIF2, TAF11, IL6ST, PSMD2, YBX2, OGFOD1, HNRNPF, GLYAT, PPIE, RBM43, COPS2, FAHD2B, EIF4A2, ENPEP, TUBA3D, SNRPN, VDAC1, HMGA1, EI24, ACTR3, UBE2L3, CPAMD8, UBB, FBL, NBPF3, SAPCD2, TLR2, GSTA5, IMPDH2, NF1, TMED10, EBLN2, RHBDF1, SEPTIN8, SPR, OR7C1, RPS15A, SCYL2, UBE2D3, ARL4A, KPNA2, PRXL2A, CRCP, KIAA1191, BRCC3, OR5H14, ZDHHC20, HSP90AA1, GNA11, MPRIP, PPP4R2, DDT, DBT, XBP1, YWHAE, PKP2, TRABD2A, USP12, RPS6KB1, RBMX2, H3-3B, SARNP, TACC1, ELK1, FKBP1B, PPIA, NUP210, GNAI2, RETSAT, OR2Y1, LNX1, STMN3, TTK, TMED2, TNPO1, C9orf85, SDC4, CHIA, PTCH1, PARP4, FABP7, SRM, TAS2R8, CTBP2, GMCL1, SRP14, BRD7, EDDM3B, NFYB, AKR1B10, HMGB2, GDI2, SSB, KDM3A, RPS16, RPL32, MKNK1, ST13, GPR183, TOR1AIP2, PSMD10, OR14A16, FUNDC1, GTF2A2, DNAJC5, PTS, BASP1, NDUFA9, RNF14, DDI2, RPL35A, CRIPTO, RELCH, MRPL35, METTL15, TPT1, C9orf78, PLAC9, IGSF21, OR5B21, RAB5C, DTX2, VDAC2, PSMD12, VOPP1, RAP1B, H3C13, SMARCA5, SEPTIN10, ISCA2, USP46, RPL7A, MRPS18B, FNTA, GRPEL1, TREM1, DFFA, MARK2, ZNF28, PTP4A2, RPS26, THEM4, POU5F1, MPEG1, UNG, PDAP1, PSMD4, RUFY2, RPL5, OR6M1, ECEL1, BDH2, RPL8, THOC3, PIMREG, PAIP1, PCBP1, PTEN, ZNF286A, DDX18, TRNT1, GCOM1, ZNF184, KRT8, FOLH1, NIT2, RIOK2, NPM1, RNF5, LRRC37A, IMPA1, KRTCAP2, RPS8, RPL10L, EEF1E1, MTMR9, PRODH, SUGT1, PPIL1, NANOGNB, RPL24, ACTR2, AP3M2, RPL29, MRPS23, PTCD2, PPP1R14B, H2AC1, PATL1, BTG1, PRR3, NECAP1, TATDN2, UQCRH, SLC7A13, OR1F1, TMEM161B, TPI1, DSTN, TMSB4X, RPL34, CASP1, PNPT1, TXNDC17, FCRL5, RNF4, BTBD7, CD53, CCDC74B, SPDYE1, TBPL1, PRADC1, SSU72, PRSS21, PGAM1, HMGN2, EGLN3, ENO2, TCF3, BMS1, EEF1B2, HPF1, LLPH, RBMX, RANBP1, FAM131C, SDHB, SYNCRIP, ZNF12, KCTD6, HNRNPA1L2, NOCT, SRP72, PNP, RGL4, ARF6, OR1N1, CP, NASP, R3HDM2, USP21, HSPA8, MPHOSPH10, PDIA3, SLC25A3, TFDP1, PDXDC1, RPS10, RPL21, MTMR12, NCAPD2, SEPTIN2, WDR82, RBPJ, CRYBB2, SYF2, MTIF2, CS, C11orf58, ZNF721, RSU1, RAD23B, ATP5PF, DPH3, OR2G6, PACRGL, SNX25, KIF27, CRYZ, EML6, ZC3H11A, ADH5, PIP4P1, GEMIN8, NT5C3A, ANKRD49, FOXO3, TEAD1, LSM6, ST3GAL1, MTX1, MED28, XRCC6, VPS37A, SDCBP2, RPL28, CCT6A, MRPS10, MMRN2, PPIP5K2, SNAP23, FLT1, GLUD2, PPIP5K1, NAP1L4, PTGES3, TFB2M, MRPL42, H2AJ, SBDS, FGF7, ARMC8, IL9R, SDAD1, MYO5B, OR2L2, GFOD2, RPL13A, TAS2R7, ASNS, YWHAQ, HNRNPK, SEPTIN7, TYW1, KSR1, COX7C, RPS13, DYNC1I2, LTO1, RPL22, SUMO2, JPT1, SDHC, HSPE1, GRK6, BRD9, PTPN2, GNAS, TMEM183A, CTDNEP1, PDCD5, RPL6, ISCU, RBBP4, FKBP6, B3GALNT1, FEM1A, IGF2BP2, SPIC, ANKRD30A, CHMP5, CETN2, NRBF2, MMADHC, RHOT1, IGBP1, SNRPD2, NOTCH2, PDSS1, RPL15, ZNF300, PLIN2, CDC27, OCLN, BTF3L4, OR10R2, FOXD2, PCNA, CCDC188, FAM204A, CCND3, ZNF211, ABR, PCNP, RNF11, CHP1, ANKRD26, IMMT, GUSB, ATP8A2, TMEM98, RARRES2, PRIM1, CSNK2A1, CYRIB, LEFTY2, RPL11, ITGB1BP1, PDE4DIP, IGF2BP3, PHAX, PSPC1, RALBP1, VIRMA, TUBE1, ADCY10, ATP5MJ, LILRA2, THAP12, ARPC1A, UGT2B7, CDC20, AURKA, PPIH, PGBD4, CTAGE1, TNRC18, ACSL3, PEBP1, VPS51, KGD4, SLC4A1AP, DAZAP2, AKR1B1, FDPS, RPL3, AGGF1, MRPS18C, ATP5MG, ZNF74, DONSON, RPL27, U2AF1L4, GTF2IRD1, PCBP3, KLHL15, PLP2, IFNA21, HDAC1, GSTM2, ICE2, TMEM254, TSPYL6, DNAJC7, GEMIN2, PCBP2, SLC25A39, RPS6, RPL37, USP17L10, ARB2A, GLT6D1, CCZ1B, LIPT1, EIF4H

Column: pone.0093972.s008.xlsx-All_transcribed_pseudogenes-Parent_Gene_Symbol
Genes (1437): ZDHHC8, TULP3, RPL21, RPL6, NOP56, TAS2R19, PGGT1B, SRSF10, UBTF, EEF1A1, POM121, SNX25, PRDX2, H2AC1, ERH, YWHAZ, ADCY10, WASHC1, RNASET2, MPPE1, FXYD6, SLC25A51, SLC25A14, CDC42, DUT, CLTA, SSBP3, NGRN, TFDP1, RAC1, EML6, BNIP3, DLST, IFNA21, RFK, RCC1, TREML4, NOC2L, TMEM98, ASCL3, GRPEL1, NFYC, ACTR2, TRABD2A, ZNF737, VHL, UNG, PZP, DBT, ZNF670, KLF2, FANCD2, ESF1, UTP6, AKR1C8, U2AF1L4, RPL8, CALR3, LDHB, DCLRE1C, TEAD1, RPL7L1, RNGTT, HSPE1, TPTE, COX6C, HNRNPA3, RPL9, ACTR3, ATF4, TRMT2B, BTG1, SPA17, ZNF260, CD8B, TXN2, SLC4A1AP, TMA16, RBM3, NUP35, RETSAT, GGCT, THAP5, DDT, RPL37A, POLR1F, DAP3, CHEK2, NBPF3, SHLD2, ESRRA, RNF6, ARPP19, GRK6, OFD1, ITGAE, OR5AK2, DPY19L1, GSTA3, SDHB, METTL5, GEMIN7, TXNDC17, FAM9C, DUSP8, RBM43, PRIM1, C11orf58, VPS26A, GLUD2, TREML2, GBA2, NCAPD2, APOBEC3A, CTDNEP1, RBIS, EIF3L, PAGE4, TUBB, EI24, PBX2, AQP7, KCTD5, H3C13, PRPS2, CYP2F1, DYNLT3, SLC25A5, TSEN15, HNRNPH2, GOLGA6L2, ZNF777, RAB3IL1, PCBP2, MTHFD2, MTMR12, HNRNPA1L2, ZDHHC4, DNAJB7, C9orf78, RPL14, IK, SDCBP, ODC1, YWHAE, XAGE5, ZNF28, ITSN1, MAGT1, PPP1R14B, MARCKSL1, ASNS, PRDX6, PGBD3, EIF4B, TPT1, UHRF1, TIMCC, GALNT11, SAR1B, YBX1, RPA3, PKD1, GIMAP5, APCS, MTIF3, RPL24, SPATA31D1, CASP4, TPMT, EEF2KMT, GTF2I, RPL26, NFYB, MATR3, OSBPL9, OCIAD2, LDHAL6B, MYO5A, GSTM3, CCZ1B, ST3GAL1, AURKA, RPL35A, PGAM5, TNPO1, CIRSR, METTL15, UBE2L3, AZGP1, DNAJC7, PIGY, FKBP6, NBEA, AKR1B10, SMARCE1, TMC6, ZPR1, HIKESHI, HNRNPCL1, OR52B2, RNF14, KATNBL1, IGLON5, PRDX1, MTFR2, DNAJB12, NDUFAF2, TRIM64B, GMCL1, DDI2, TRIM60, TMX2, RDX, RPL39, CPAMD8, HSD3B1, TREH, PSMA2, CHCHD10, ATP5F1C, LOC102724197, UBE2G1, OR10R2, SSX7, TPI1, ATG12, ICE2, SNRPD2, NREP, NPAP1, MLX, ATP6AP2, RPLP1, MTCH1, CIC, EZHIP, FGD5, PPIL4, CNTNAP3, SOD1, OSTC, PPP6R3, MPHOSPH8, SLC7A13, CHORDC1, AGAP1, UBE2V2, PSMC1, SAPCD2, ANKRD33B, NUDT19, ENPEP, PSMA3, SET, CDK2AP2, AIDA, SEPHS1, GEMIN8, GZMA, NUCLEOLIN, ARPC1A, RPL36AL, GLT6D1, SNRPN, PPP2R5C, EIF1, CHCHD2, PRELID1, SVIL, PDIA3, C9orf85, PRR20B, SZRD1, HIGD1A, ZNF138, PKP2, DEFB130A, ZNF106, GTF2IRD1, CEP57, CIBAR1, PRXL2A, AIMP2, RRM2, RPA2, ATP1B1, PFN1, CAB39, SLC2A14, ACSL3, SCD, EIF2S2, ANKRD26, PAICS, ANKRD30A, TUBB8B, SSB, SELENOK, POLR2C, SRP72, TAGLN2, RPL23, SRSF3, GLYR1, OR2L2, NDUFB1, RNF181, NSD2, LIPT1, HMGN2, DPY19L2, GABARAP, POGLUT2, DNPH1, SARNP, TLK2, GOLM2, CBX5, WBP2, FOXH1, RPS27, UNC93B1, MED28, PRELID3B, ELF2, RPL31, CRYBB2, RPL7, ADAM21, VN1R1, MAP2K1, TEDDM1, RPL34, GNAI2, NECAP1, BCL2L12, WEE1, ATP8A2, DNAJA1, TACC3, PSMD4, RTEL1, SSR3, FAM204A, TTC39B, FUNDC2, FTO, LSM14A, MTMR9, TMED10, CPSF1, RBMS1, PDAP1, LTO1, TRIM51, CDK7, SMARCA5, DRICH1, NACA, FDX1, B3GALNT1, PGBD4, DEPDC1, BTBD6, E2F3, GGT1, LAMTOR3, PHF5A, LARP1, CXADR, SOCS2, DCUN1D2, PLA2G12A, ARF1, RBM22, ABR, VIRMA, CEACAM6, RPL7A, SOCS5, PHF10, RPH3A, TPD52L2, HNRNPC, CTAGE8, CCDC74B, CDK11A, PLP2, PSMC5, MMRN2, USP6, FH, WDR82, DUX4, RPL18A, EVA1C, HMGB1, EIF3K, OR51I2, H3-3A, DNAJC5, RFC2, NAA40, FASTKD3, PAFAH1B1, BOLA3, GCOM1, TACC1, IMPDH2, MRPS18B, TAF9, SDHD, GBP1, PSMC2, PARL, NUP50, PSPC1, DDX11, AGGF1, TUBG1, SLC71A1, OR14A16, MFAP1, HNRNPDL, PMS2, PCSK7, CMC1, ADI1, FRG1, PRKAR2B, CS, OR7D4, GNAS, OR1N1, PDLIM7, CCND3, MYO5B, GUSB, POLH, LILRA6, SUMO3, HDAC1, RAB5A, FAM131C, EXOSC3, TFB2M, PRAMEF17, CLK2, FABP5, IGSF3, NMD3, OTOP1, TBC1D26, IDH3G, HORMAD1, CATSPER2, ASH2L, ELL2, ECEL1, CLC, PEBP1, PGAM1, AKR7A2, WDR5B, PEX5, CEP57L1, PTGER4, DNAJB1, OR10Q1, RNF5, OOEP, MEIS3, MPEG1, RCN1, PSMC6, UBB, TMED2, ERVFRD-1, ZNF300, PTPN2, ZNRF2, RPS4Y1, PIP4P1, UBE2V1, PRICKLE1, DYNLT1, MRPL35, RPS27A, TRNT1, TPM3, RPS9, FOXD2, SEC13, CAP1, ACTB, NT5DC1, EIF2A, HTR5A, YWHAB, E2F6, PPP2R2D, IGF2BP3, NTAN1, UPF3A, TAF10, AK3, PES1, ARB2A, ANKRD49, FCRL5, GCSH, SMURF2, SERBP1, CBX3, YAP1, HADHA, GPHRA, ZNF845, TCEA1, NUDT5, GLYAT, ABCA10, NAIP, OR52H1, FBXO25, SF3A3, GDI2, AMD1, FBRSL1, KRTCAP2, NSFL1C, DRD5, UPK3BL1, MMP23B, EEF1B2, NCOA4, ARPC3, UNC93A, RPL11, NAP1L1, MEST, COX7A2L, PIMREG, SDC4, IMPA1, SLC25A15, EDDM3B, SYNCRIP, SPATA20, PSMD10, RPL30, MANBAL, NPM1, KRT19, IL9R, USP12, CALU, GTF2F2, HSD17B12, H4C8, MAD1L1, PRPF3, PDLIM1, PGK1, NOTCH2, RHOT1, VWF, BRD7, GSTT1, SMN1, MR1, LRP8, NADK2, DFFB, MRPS17, RIOK2, NSA2, ACTN4, PSME2, RPL10A, VDAC1, OR5H14, PRR3, TAS2R8, RPS26, ACTG1, MT1M, PCNP, FARSB, RP9, MRPS18A, ZNF420, NUP210, CFL1, OR7D2, MYLK, DDX18, PRADC1, MRPL53, RPS20, DDX10, PHB1, ZNF532, DNAJC9, LRRC37A, CASR, RPS15, OR2S2, SSU72, FGF7, OR7E24, ILRUN, TMEM254, RPS6, GON4L, SLC25A3, SLC6A8, H2AJ, BANF1, RBMX2, SLBP, OCLN, ISYNA1, CETN2, DENR, USP8, TARDBP, GPR183, ZKSCAN1, FEM1A, ZNF273, CALM2, ALG1, TNRC18, MARK2, RAMAC, VTI1B, ZNF816, BTBD10, FBL, USP46, ZNF184, RALGDS, FABP7, MIA2, IGLL1, RPS28, MRPS24, EIF3E, RAD17, ATP5MC2, FHL1, CTNNA1, MED13, RPS14, RPS3, LRRFIP1, RNF2, TOMM20, USP21, NUP58, IGSF21, RUFY2, GRAMD4, HSP90AA1, CP, MKRN1, MYL6B, BMS1, DBF4, RGS17, NRXN3, BASP1, PPFIBP1, ASS1, PDXDC1, SLC25A1, TMEM185A, DPP3, FNTA, ITGB1BP1, MND1, WDR12, TRPC6, R3HDM2, ATP5PD, PRMT5, MRPS23, TUBE1, ZNF141, MYL6, PSMD8, WDR45, NANP, IFNW1, G3BP1, CTBP2, LDHD, ANXA2, RPS4X, GLYATL1, SH3GL1, CHCHD4, POTEJ, PIN4, VDAC2, PSMD12, SRSF2, TYW1, CT45A5, GPS2, MPRIP, ENSA, NUDT9, TMEM183A, LYPLA2, SEC14L1, POU5F1, PIGC, ARL2BP, RACK1, RPS13, RPS15A, PA2G4, BRCC3, PTS, OR1D2, PERP, RPS11, HSP90AB1, IFIT1, SULT1C4, OXCT2, PPIH, DNAJB6, TMEM69, CCND2, TCAF1, POU5F1B, RAP1B, SPR, PPM1A, VIM, CTSL, PTP4A1, LMLN, TNFRSF13B, RPS6KB1, HDAC2, PLEC, HSPD1, TAS2R43, HSPB1, ADORA2B, ZNF12, ZNF680, KRT8, HMGB2, BMPR1B, MRPS6, MRS2, RAD23B, AKR1B1, CA14, UBE2C, COX7B, DFFA, FASTKD1, GCNT1, TMX1, ACCSL, AKR1D1, RPE, ANKRD30B, OR5B21, KPNA2, RBM4, C1QBP, LGMN, TAF9B, SLC6A6, TAF4B, SNU13, ADAM20, MRPL42, RHEB, NEK2, OR8U3, SIRPB1, RAB18, SLC25A39, TRPC7, SSBP1, FTL, RSL24D1, RPL13A, EXOSC8, FAM185A, EEF1E1, SMC3, C1D, FAM133B, KRT16, RPS8, BCR, UQCRFS1, MRPS10, HSPA6, COPS2, IQSEC3, KCTD1, MST1, BZW1, FAM91A1, FAM120A, PABPC4, TUBB2B, SUGT1, INTS4, SP3, HSPA8, SUB1, NUP155, FBXW11, ETF1, ZC3H11A, PRKAR2A, RAD52, GSTA5, PKM, ABRAXAS1, RPL18, ENC1, C4orf46, OR2A2, DPH3, PPP1R11, HNRNPA2B1, GPAT2, COX10, KRT18, ZNF286A, PNP, MSL3, PSMB1, CCNQ, EEF1A2, FCF1, SCYL2, OR2Y1, PCBP1, KIF27, OR6C3, CHMP5, RWDD4, NSRP1, THAP12, OR5W2, OR7C1, ISCU, RAD1, H3C14, ACTR1A, MKNK1, UGT2A3, SNRPG, YWHAQ, NANOGNB, MTAP, AK2, PDCL3, ZSCAN12, VPS25, KCTD6, TPTE2, ZNF181, GOLGA5, TSLIG1, HOMER2, NRBF2, KRT7, NIP7, HMGA1, CYP2D6, TPM4, SMS, OAZ1, ATP5MC1, C12orf71, ELK1, EWSR1, PPIL1, CCNL2, EIF4H, RBX1, SUDS3, ELOB, BDH2, ZNF736, ATP5MJ, BCAS2, FUNDC1, BTF3, MAP1LC3B, TCF3, CCDC150, LOXHD1, CDC27, PARG, IFT122, NASP, ZFAND1, DYNC1I2, IGF2BP2, ZNF587, H2AZ1, CCT8, TUBB1, POLD2, SRSF9, SDAD1, CCDC59, GSTM2, FPR1, USP32, ABHD17A, HMGN3, SON, MTIF2, IFNA7, ISCA2, SRGAP2, RBPJ, TOP1, SPDYE1, NBPF20, PTGES3, CROCC, RANBP1, RAB22A, HPF1, TUBB3, RSL1D1, MRPS18C, DCUN1D1, TBPL1, DONSON, NAP1L4, KSR1, MOB4, TREM1, SAP18, ABCC6, TOMM6, PPP1R2, GOLGA8A, ENPP7, RPL27A, IMPDH1, OR2AT4, RPS10, KRR1, COQ10B, TOB2, OR2G6, COTL1, OR52N2, ARL5A, SIRPA, RPL37, SNRPC, PPP1R26, RBPMS, MRPL21, RCC2, ENO2, RELCH, LNX1, SMPD4, CYRIB, NABP2, PSMA1, NCAPG, AHCTF1, VPS37A, UBA2, RPSA, RNF13, NT5C3A, RPS5, SPATA31F1, HTR7, LLPH, OR5H2, HINT2, EMB, PPIP5K2, TSPYL6, PPIP5K1, CASP1, RNF4, UBE2N, CNN2, MTX1, NAT8, SNRPB2, ARF6, CRP, GNA11, KLF4, HNRNPK, RHOG, PRODH, CD53, AGAP4, FOLH1, RNF138, KLHL5, RPL36, HNRNPF, DTWD1, ORMDL1, FLT1, USP7, RPL15, ZBTB12, RPS29, ATP6V0C, TUBA1A, FAM133A, SBDS, RPS24, SRP14, CSNK2A1, FDPS, ZNF479, ACR, SDHC, PDE4DIP, HSD17B4, UGT2B4, OR56B4, RPL17, THOC3, ABCA3, COXFA4, DPPA4, PLAC9, TMSB4X, EGLN3, ASL, RPL10, NR1H4, PCDHGB2, P2RY2, MPHOSPH10, P2RX6, PDCD5, STMN1, PEF1, MYL9, OR52B4, RGL4, FOXO3, RPS3A, PARP4, OR51E2, RPL13, SRM, PPP4R2, DCAF13, CTSB, EEF1G, LRRC57, WBP1, SNAP23, OR2T33, ZNF679, ZNF14, PACRGL, CD2BP2, DHX9, MAF1, JPT1, OGFOD1, SHLD1, PARK7, RPL27, PPIE, RPS19, SPC25, RBAK, CDCA4, ST13, DAZAP2, FOXI1, LRRC37A2, SNX18, DUSP5, MORF4L1, ZNF682, DDX50, LSM6, CES1, ANAPC1, SDHA, TC2N, NCR1, SYF2, RPL28, RPS25, NOB1, PDSS1, ANAPC10, MCTS1, B3GAT1, CEP170, RPLP0, RPL4, LSM2, YBX3, PSMD14, SDCBP2, ZNF598, NBPF6, ENY2, NIFK, PLIN2, RPS18, FUCA1, H2AC4, LILRA2, RNF7, PPIA, RPL32, MRPS31, HMGB3, OR6M1, RABGGTB, SLC35E3, SMIM14, GOT2, NAP1L5, RPL36A, ADH5, ZNF285, PHAX, RPS7, ZNF717, GAPDH, OR2B2, SPOP, UQCRB, RASA4, INPP5F, YES1, KLHL12, ATP5PB, IMPACT, SCOC, PRSS21, SUPT4H1, RBBP4, CRYZ, SREK1IP1, ISG20L2, HSD17B7, MT2A, DCUN1D3, RHBDF1, LEFTY2, OR7A10, CDC20, ALDH7A1, TTK, ESAM, RALBP1, MUC20, RAB5C, DPRX, BTF3L4, XRCC6, RPS17, IGBP1, CDY1, MBL2, SSR1, RIDA, KLF7, RPS12, H2BC17, ZBTB45, TOMM40, EIF4A2, ZNF211, ELOC, ZNF33A, PCBP3, RAN, XPOT, CIAO2A, PRDX3, BTBD7, RSU1, CLIC1, NDUFAF4, AHCY, PABPN1, LCN1, C18orf21, LILRB1, H3-3B, PSMD2, PSAT1, ST6GALNAC4, EIF4E, PPP1R14A, IL6ST, PTPN11, NUTM2D, ANKRD18B, RPL3, CLASP2, ZNF34, UBA52, DSTN, ARHGEF5, OR1F1, RPL22, TRIM43, ZKSCAN8, DOCK9, UGT2B7, FAU, RABGEF1, B3GNT5, DDX25, PNPT1, PABPC1, RPL5, ZDHHC20, MTRF1L, LARP1B, AP3M2, PCED1B, NDUFA9, KDM3A, PATL1, CYCS, YY1, PRPS1, PYROXD1, SEC63, SAV1, TCP1, ZNF317, THEM4, IPO7, NIT2, RPS16, GXYLT1, SNAI1, XBP1, TFAM, OR52K1, PLEKHA8, RPS2, MRPL39, PTP4A2, LSP1, RPL19, TSSK1B, PCNA, RPS23, OR8B2, ERP29, PTCH1, FBXW4, KRT17, UBE2S, KLHL15, DNAJC19, SPIC, OTUD4, FAM32A, TMEM161B, PCDH8, PTCD2, DDX24, NUDC, TGIF2, RNF11, LDHA, TMEM128, CCDC25, RPL38, TATDN2, MKRN2, GFOD2, IFITM3, MCF2L2, FTH1, USP17L2, CTAGE1, SLC40A1, TTC4, RPS21, TAF11, YBX2, NUS1, SKP1, HMGN1, RPL35, TUBA4A, NONO, MCFD2, PTEN, SPATA31A7, PTMA, EBAG9, SNW1, RPL23A, STMN3, WASF1, C1GALT1C1, TOR1AIP2, RPL26L1, SUMO2, FKBP1B, COX11, ATP5PF, UBE2F, NANOG, SRSF6, KIAA1191, ZBTB10, BRD9, ATP5MF, RNFT1, MFF, UPK3B, FCN2, ADGRF5, KGD4, AMMECR1, GTF2A2, PSMD7, COX6B1, MMADHC, RPL10L, FAHD2B, RBMX, S100A11, CLIC4, ARL14EP, PVRIG, SPTLC1, KARS1, METTL21A, CYP51A1, DNAJC8, ARMC8, POTEI, JMJD4, MORF4L2, MLLT10, CLEC1A, COX5B, TIMM8A, TLR2, EMP2, SUMO1, PAIP1, LAGE3, NF1, MRPS25, NOCT, LRRC37A3, UBE2D3, CLDN6, LRRC8B, TIMM9, CCT4, HNRNPH1, PIP5K1A, VOPP1, TATDN1, LYPLA1, SLIRP, NYAP1, GLUL, MSTO1, EEF1D, ZNF101, CCT6A, AMZ2, ATP5MG, IMMT, ARL4A, RPL12, NDUFB4, BET1, UQCRH, EIF3J, OR10J5, FYTTD1, GNAQ, KRT81, ZNF74, TAS2R7, TUBA3D, FAR2, USP17L10, GPR160, ZNF35, CDRT15L2, SHANK3, ZNF706, RPSA2, PGM5, CRCP, NDUFB3, RPL29, COX7C, CHIA, MAPK6, GJA1, CFAP144, HNRNPA1, INTS6, UGT1A3, KCTD9, PLEKHA1, RARRES2, PTCHD3, CCT5

Column: pone.0093972.s008.xlsx-sRNA-proucing_group_I-Parent_gene_Ensembl_ID
Genes (160): CYP2C8, OR4A15, ZNF729, LONRF2, MEMO1, LPGAT1, ABR, POLR3D, BTBD6, MLLT10, PDE4DIP, ATP5PB, MARK2, TERF2IP, H3-3A, DDX3X, OR2AP1, HMGB3, AIFM1, KLF12, NAT8, HOMER2, P2RX6, ATP5F1A, ASS1, MAGEB3, CUBN, CRB3, RBPMS, CAPZA1, S100A11, ZBED1, MT1M, GLUL, GSTM3, WDR45, IGLL1, RRM2, RBAK, SSX5, KRT8, VDAC1, ZNF273, OR8B8, RASA4, EXOSC3, TPM1, CROCC, CCT8L2, KIF27, ZNF679, DKKL1, RPL36A, HSD17B7, CNTNAP3, FTMT, RPS4Y1, RPS29, SLC9A3, TUBA1A, POU5F1, PLA2G12A, OR7D4, GLUD2, PTGES3L-AARSD1, MTHFD2, RBMX, NDUFA5, PRSS21, SPATA20, ISCA1, VENTX, OR6K3, ZNF341, ACTR3B, ANKRD39, SOCS6, GMPS, AP1M2, PEBP1, CYCS, UQCRFS1, ATP5MC1, ESPN, AXIN2, HSPE1, PLA2G10, OR7G3, GOLGA6L2, UGT2B4, CRYZ, SLC25A4, NOS2, CEL, KLF2, KRT18, KRT16, HIGD1A, RPL10, CRTC1, FEM1A, COL22A1, RPS26, CIDEC, TIMM8A, VKORC1, TMEM132B, NEFH, PSIP1, CISD1, RPL39, SERPINA6, CNN2, CHEK2, RPS2, PNLIP, NLRP2, KLRC1, RAC2, SLC25A20, ATP5MC3, OR4C6, NAA40, CDK7, SLC19A3, TRIM43, PKP2, PGK1, RPS27, MAST2, ISYNA1, TDRD1, MED15, PRR3, RPL18A, MSMO1, SHANK3, RPL9, DEFB130A, COXFA4, CEND1, PSMC1, ALDOA, DDX11, CHIA, SEPTIN14, SLC31A1, VDAC2, TBC1D25, UQCRQ, PDSS1, ALG1, FLT1, TPM4, PKD1, RPS4X, OR7E24, EEF1A2, ACO2, GCSH

Column: pone.0093972.s008.xlsx-sRNA-proucing_group_I-Parent_Gene_Symbol
Genes (168): CRB3, ATP5PB, SLC9A3, GOLGA6L2, CUBN, RPS17, NDUFA5, RBAK, RPS4X, RPL10, PDE4DIP, PSIP1, OR6K3, RBMX, ABR, PDSS1, MED15, RAC2, AP1M2, TBC1D25, PRSS21, NEFH, HOMER2, UQCRQ, TPM1, KLF2, HIGD1A, NLRP2, LONRF2, CIDEC, CEL, SPATA20, MAST2, CCT8L2, DKKL1, RPS27, IGLL1, CRYZ, KLF12, PLA2G10, MTHFD2, ZNF679, ALG1, SLC25A4, GSTM3, MEMO1, MAGEB3, EEF1A2, VDAC2, RPL39, PRR3, ZNF729, OR2L8, GLUD2, KLRC1, CEND1, TMEM132B, P2RX6, COXFA4, RPL9, PGK1, OR8B8, SSX5, IKBKG, CNN2, AIFM1, POU5F1, BTBD6, TUBA1A, PKD1, SOCS6, SERPINA6, HSPE1, VDAC1, TRIM43, RPL36A, RASA4, ASS1, VKORC1, KRT16, POLR3D, TDRD1, OR4C6, ZNF341, ACO2, TIMM8A, SLC19A3, RPL18A, SLC25A20, VENTX, PEBP1, ATP5MC3, SHANK3, PSMC1, KRT18, HMGB3, OR5D13, CISD1, UGT2B4, KIF27, HSD17B7, ISCA1, PKP2, EXOSC3, MSMO1, CYCS, CROCC, RBPMS, PLA2G12A, KRT8, CRTC1, OR7D4, TPM4, SLC31A1, ZBED1, OR4A15, ESPN, H3-3A, CHEK2, NAT8, RRM2, OR7G3, TERF2IP, ATP5MC1, LOC102724197, ISYNA1, ANKRD39, ACTR3B, FEM1A, OR2AP1, FLT1, CHIA, FTMT, PNLIP, NOS2, DDX3X, MLLT10, MEF2B, NAA40, RPS2, ZNF273, DUXA, GCSH, ATP5F1A, LPGAT1, RPS4Y1, DEFB130A, GLUL, GMPS, CYP2C8, CNTNAP3, S100A11, OR7E24, H2BC17, MARK2, CDK7, AARSD1, ALDOA, RTEL1, DDX11, COL22A1, AXIN2, WDR45, RPS29, UQCRFS1, CAPZA1, MT1M, RPS26

Column: pone.0093972.s008.xlsx-sRNA-producing_group_II-Parent_gene_Ensembl_ID
Genes (61): CENPV, DDT, RPS2, GRAP, H2AC20, PZP, GEMIN7, LDHD, NUDT4, HSPA6, OR7E24, SHLD2, RPS28, SMG1, GLUD2, EEF2KMT, EIF4EBP1, MED15, MEP1A, PTGS1, PANK1, RBMX, RBMXL3, RPL36A, NLRP2, C3orf49, RPL9, PGBD4, RPL10, UQCRH, RPS29, TMSB4X, RPS4X, TAGLN2, RASSF9, H2AJ, KPNA2, RPL18A, SDHA, RPS26, PVRIG, PANK3, PKD1, HNRNPCL1, PDE4DIP, MAGEA6, TMTC4, TAF9B, MSTO1, ATP5PF, SPC25, H3C14, RPS27, MST1, UQCRB, REXO1, NKX1-1, RPL39, H3C13, LSP1, SLC9A3

Column: pone.0093972.s008.xlsx-sRNA-producing_group_II-Parent_Gene_Symbol
Genes (65): RPL39, LSP1, CENPV, NUDT4, RPS17, RPL36A, PGBD4, PANK1, SHLD2, TMTC4, RPL18A, LDHD, MED15, RPL10, PVRIG, H2AC4, TAF9B, RBMX, RASSF9, PANK3, EEF2KMT, RPL9, TMSB4X, ATP5PF, MEP1A, MST1, NLRP2, KPNA2, SLC9A3, SMG1, MSTO1, RBMXL3, SPC25, H2AC20, RPS4X, UQCRH, DUX4, NKX1-1, EIF4EBP1, MAGEA6, RPS26, H2AJ, GRAP, GLUD2, SDHA, H3C13, DDT, HSPA6, GEMIN7, RPS28, UQCRB, OR7E24, PZP, H3C14, TAGLN2, C3orf49, PDE4DIP, PTGS1, H2BC14, RPS27, PKD1, RPS29, HNRNPCL1, REXO1, RPS2
